Paper: PMC2042502
Gene lists read by software from the paper's tables and supplementary files (Rummagene). Names were converted to human gene symbols, whatever the organism studied; row order is not kept.

Column: 1471-2156-8-54.nxml--Gene_symbol
Caption: twenty seven simply on the basis of average melting temperatures ranging from ~66.6 to 78.**1**  Characteristics of 27 fragments used to test separation of CTCEBRCA1MTHFROPSINCBSNQO1DPYDCTLA-4COL1A1COL2A1COL11A1
Genes (9): BRCA1 CBS COL11A1 COL1A1 COL2A1 CTLA4 DPYD MTHFR NQO1
